Paper: PMC12895020
Source: Rummagene, which extracts columns of genes from supplementary tables. Genes are given as human symbols even where the study used another organism, and not in the table's order.

Column: 41598_2026_36513_MOESM1_ESM.xlsx-Table_S1-Table_S1_M6A_Genes_and_Ferroptosis_Genes
Genes (19): ALKBH5, FTO, HNRNPA2B1, HNRNPC, IGF2BP1, IGF2BP2, IGF2BP3, METTL14, METTL3, RBM15, VIRMA, WTAP, YTHDC1, YTHDC2, YTHDF1, YTHDF2, YTHDF3, ZC3H13, ZCCHC4

Column: 41598_2026_36513_MOESM1_ESM.xlsx-Table_S1-Unnamed_1
Genes (414): ABCC1, ABCC5, ABHD12, ACADSB, ACO1, ACOT1, ACSF2, ACSL1, ACSL3, ACSL4, ACVR1B, ADAM23, ADAMTS13, ADIPOQ, AEBP2, AGPAT3, AGPS, AHCY, AIFM2, AKR1C1, AKR1C2, AKR1C3, AKT1S1, ALDH3A2, ALOX12, ALOX12B, ALOX15, ALOX15B, ALOX5, ALOXE3, AMN, ANO6, AQP3, AQP5, AQP8, AR, ARF6, ASAH2, ATF2, ATF3, ATF4, ATG13, ATG16L1, ATG3, ATG4D, ATG5, ATG7, ATM, ATP5MC3, BACH1, BAP1, BCAT2, BECN1, BEX1, BID, BMAL1, BRD2, BRD3, BRD4, BRD7, BRDT, BRPF1, CA9, CAMKK2, CARS1, CAV1, CBS, CCDC6, CD44, CD82, CDC25A, CDCA3, CDH1, CDKN1A, CDKN2A, CDO1, CFL1, CGAS, CHAC1, CHMP1A, CHMP5, CHMP6, CHP1, CIRBP, CISD1, CISD2, CISD3, CLTRN, COPZ1, COX4I2, CP, CPEB1, CREB1, CREB3, CREB5, CS, CTSB, CYB5R1, CYBB, CYGB, CYP4F8, DAZAP1, DCAF7, DDR2, DECR1, DHODH, DLD, DNAJB6, DPEP1, DPP4, DUOX1, DUOX2, ECH1, EGFR, EGLN2, EGR1, ELAVL1, ELOVL5, EMC2, ENO3, ENPP2, EPAS1, ETV4, EZH2, FABP4, FADS1, FADS2, FANCD2, FAR1, FBXW7, FGF21, FH, FLT3, FNDC5, FOXO4, FTH1, FTL, FTMT, FURIN, FXN, FZD7, G6PD, GABARAPL1, GABARAPL2, GALNT14, GCH1, GCLC, GDF15, GJA1, GLRX5, GLS2, GOT1, GPAT4, GPX4, GRIA3, GSK3B, GSTM1, GSTZ1, HCAR1, HDDC3, HELLS, HIF1A, HILPDA, HMGB1, HMOX1, HRAS, HSF1, HSPA5, HSPB1, IDH1, IDH2, IDO1, IFNA1, IFNA10, IFNA13, IFNA14, IFNA16, IFNA17, IFNA2, IFNA21, IFNA4, IFNA5, IFNA6, IFNA7, IFNA8, IFNG, IL1B, IL6, INTS2, IREB2, ISCU, JUN, KDM3B, KDM4A, KDM5A, KDM5C, KDM6B, KEAP1, KIF20A, KLF2, KLHDC3, KMT2D, KRAS, LAMP2, LCE2C, LCN2, LGMN, LIFR, LIG3, LONP1, LPCAT3, LPIN1, LYRM1, MAP1LC3A, MAP3K11, MAP3K14, MAPK1, MAPK14, MAPK3, MAPK8, MAPK9, MAPKAP1, MARCHF5, MDM2, MDM4, MEF2C, METTL14, MFN2, MGST1, MIB1, MIB2, MICU1, MIOX, MLLT1, MLST8, MMD, MPC1, MS4A15, MT1G, MTCH1, MTDH, MTF1, MTOR, MUC1, MYB, MYCN, NCOA3, NCOA4, NDRG1, NEDD4, NEDD4L, NF2, NFE2L2, NFS1, NOS2, NOX1, NOX3, NOX4, NOX5, NQO1, NR1D1, NR1D2, NR4A1, NR5A2, NRAS, NT5DC2, NUPR1, OSBPL9, OTUB1, P4HB, PANX1, PANX2, PAQR3, PARK7, PARP1, PARP10, PARP11, PARP12, PARP14, PARP15, PARP16, PARP2, PARP3, PARP4, PARP6, PARP8, PARP9, PDK4, PDSS2, PEBP1, PEDS1, PEX10, PEX12, PEX2, PEX3, PEX6, PGD, PGRMC1, PHF21A, PHKG2, PIEZO1, PIK3CA, PIR, PLA2G6, PLIN2, PML, POM121L12, POR, PPARA, PPARD, PPARG, PPP1R13L, PRDX1, PRDX6, PRKAA1, PRKAA2, PRKCA, PROK2, PROM2, PRR5, PTEN, PTPN18, PTPN6, QSOX1, RARRES2, RB1, RBMS1, RELA, RICTOR, RPL8, RPTOR, RRM2, SAT1, SCD, SCP2, SELENOI, SENP1, SESN2, SIAH2, SIRT1, SIRT2, SIRT3, SIRT6, SLC11A2, SLC16A1, SLC1A5, SLC25A28, SLC38A1, SLC39A14, SLC39A7, SLC3A2, SLC40A1, SLC7A11, SMAD7, SMG9, SMPD1, SNCA, SNX4, SNX5, SOCS1, SOX2, SQSTM1, SRC, SREBF1, SREBF2, SRSF9, STAT3, STING1, STK11, SUV39H1, TAFAZZIN, TBK1, TERT, TF, TFAM, TFAP2A, TFR2, TFRC, TGFB1, TGFBR1, TIMM9, TIMP1, TLR4, TMBIM4, TMSB4X, TMSB4Y, TNFAIP3, TOR2A, TP53, TP63, TRIB2, TRIM21, TRIM26, TRIM46, TSC1, TTPA, TXN, TYRO3, ULK1, ULK2, USP11, USP35, USP7, VCP, VDAC2, VDR, WIPI1, WIPI2, WWTR1, YAP1, YTHDC2, YY1AP1, ZEB1, ZFP36

Column: 41598_2026_36513_MOESM1_ESM.xlsx-Table_S1-Unnamed_2
Genes (12): ALKBH5, FTO, IGF2BP2, IGF2BP3, METTL14, METTL3, RBM15, WTAP, YTHDC2, YTHDF2, YTHDF3, ZC3H13

Column: 41598_2026_36513_MOESM1_ESM.xlsx-Table_S1-Unnamed_3
Genes (159): ABHD12, ACADSB, ACSF2, ACVR1B, ADAM23, ADAMTS13, ADIPOQ, AKR1C1, AKR1C3, ALOX15B, AMN, ARF6, ASAH2, ATG3, ATG5, ATG7, BACH1, BCAT2, BECN1, BID, BRD2, BRD4, BRDT, BRPF1, CA9, CBS, CD44, CDC25A, CDH1, CDKN1A, CFL1, CHP1, CIRBP, CISD1, CISD2, COX4I2, CP, CTSB, CYB5R1, CYGB, DDR2, DECR1, DLD, DNAJB6, DPEP1, DPP4, ECH1, EGFR, ELAVL1, ENO3, ENPP2, FABP4, FH, FLT3, FTL, FTMT, FURIN, FXN, G6PD, GABARAPL1, GABARAPL2, GCH1, GDF15, GJA1, GLRX5, GOT1, GSTM1, GSTZ1, HIF1A, HMGB1, HMOX1, HRAS, HSF1, HSPA5, HSPB1, IDH1, IDO1, IFNA1, IFNA10, IFNA14, IFNA16, IFNA2, IFNA21, IFNA4, IFNA5, IFNA6, IFNA7, IFNG, IL1B, IL6, JUN, KEAP1, LCN2, LGMN, LIFR, LONP1, MAP1LC3A, MAPK1, MAPK14, MAPK3, MAPK8, MAPK9, MDM2, MDM4, MEF2C, MIOX, MUC1, MYB, NDRG1, NQO1, NR1D1, NR1D2, NR4A1, NR5A2, OSBPL9, P4HB, PARK7, PARP1, PARP11, PARP16, PEBP1, PGD, PGRMC1, PIEZO1, PIR, POR, PPARA, PRDX1, PRDX6, PRKCA, PROK2, PTEN, PTPN6, RARRES2, RB1, RRM2, SAT1, SIRT2, SIRT3, SLC3A2, SMPD1, SNCA, SNX4, SNX5, SOX2, SQSTM1, STAT3, TF, TFR2, TFRC, TGFB1, TIMP1, TLR4, TNFAIP3, TP53, TRIB2, TXN, TYRO3, VDR
